Source: Rummagene, which extracts columns of genes from supplementary tables. Genes are given as human symbols even where the study used another organism, and not in the table's order.

Genes (86): ABCA7 AFG1L AKR1D1 APOC1 APOC4 APOE ARID5B BCAM BCL3 BIN1 CABCOCO1 CCDC167 CD2AP CD33 CEACAM16 CERS3 CLPTM1 CLU CR1 CRADD CSMD1 DACT1 ECHDC3 EED EPHA1 EXOC3L2 FERMT2 FOXO3 FRG1 GABRA2 GEMIN7 GJB5 GPC6 HTR2A IDNK IL34 IL7 ITGAM KAZN KLHL25 LINGO2 LYPLAL1 LYZL4 MS4A2 MS4A3 MS4A4A MS4A6A MS4A6E NECTIN2 NKPD1 NYAP1 P2RY1 PICALM PILRA PLCH1 POLR3A PRKCQ PRR5 PRR5-ARHGAP8 PTPRD PVR RDH13 RELB REPIN1 ROBO2 RPS6KA2 SAMD9 SAMSN1 SCFD2 SLITRK6 SNRPN SNX29 SNX7 SPPL2A ST6GAL1 TCF4 TOMM40 TRPM1 TRPM7 UBE3D WWOX XYLT1 ZCWPW1 ZFP64 ZNF208 ZNF257
Column: NIHMS287699-supplement-2.xls-Supplementary_Table_5-Unnamed_4
Caption: from the APOE region (e.g., rs4420638, PM =1.1 × 10−266, PJ =1.3 × 10−253; **Supplementary Table 5**)

Genes (65): ADAM12 AGBL4 AKAP6 APOC1 APOE ATP8A1 ATXN1 BCL3 BIN1 CD33 CD86 CLEC16A CLPTM1 CLU CNTN5 CR1 CR2 CSF1 CTNND2 CUBN CWC15 DAB1 DISC1 ELAVL4 EPHA1 GAB2 GALNT17 GALP GBP2 GOLM1 KCNH7 KCNMA1 KCTD12 LMNA LRAT LSM14A LTBP2 MS4A4A MS4A6A MTHFD1L MYH13 NECTIN2 NOS2 NPAS2 NPFFR2 PCDH11X PCED1B PCK1 PCMTD1 PDE9A PDLIM5 PGBD1 PPP1R11 SCN2A SORCS2 SORCS3 SORL1 TNK1 TOMM40 TRIM15 UBD WWC1 ZNF155 ZNF224 ZNF225
Column: NIHMS287699-supplement-4.xls-Supplementary_Table_7-Unnamed_4
Caption: with statistically significant GWAS results reported by others (GAB216, PCDH11X17, GOLM118, and MTHFD1L 19, **Supplementary Table 7**)

Genes (83): ABCA7 AFG1L AGFG2 APOC2 APOC4 ARHGAP45 BCAM BIN1 BLOC1S3 CABCOCO1 CBLC CD33 CD55 CLASRP CLPTM1 CLU COG4 CR1 CR1L CR2 EPHA1 FERMT2 FOXO3 FUS GABRA2 GEMIN7 GPC2 HTR2A IL34 ITGAM ITGAX LINS1 LRCH4 LRRC61 LYPLAL1 MEPCE MS4A2 MS4A3 MS4A4A MS4A4E MS4A6A MS4A6E NECTIN2 NKPD1 NYAP1 OOSP2 PICALM PILRA PILRB PMS2 PPP1R35 PPP1R37 PRR5 PVR PVRIG PYCARD PYDC1 RARRES2 RDH13 RELB REPIN1 RPS6KA2 SAMSN1 SAP25 SF3B3 SNX3 SPACDR SPDYE3 SPPL2A TAS2R1 TOMM40 TRAPPC6A TRIM72 TRPM7 TSC22D4 USP50 USP8 ZCWPW1 ZFP64 ZNF208 ZNF257 ZNF486 ZNF676
Column: NIHMS287699-supplement-3.xls-Supp_Table_6A-_Functional_SNPs-Unnamed_3
Caption: a missense variant (G1527A) that may alter the function of the ABCA7 protein (see **Supplementary Table 6**)

Genes (5): ARID5B CD2AP CD33 EPHA1 MS4A4A
Column: nihms287699.nxml--Gene_SNP

Paper: PMC3090745
